Source: Rummagene, which extracts columns of genes from supplementary tables. Genes are given as human symbols even where the study used another organism, and not in the table's order.

Genes (11): BMI1 CARM1 CBX6 GAPDH KLF4 LIN28A METTL3 NANOG POU5F1 SOX2 ZIC4
Column: 10238_2025_Article_1624.nxml-Table_1-Name

Paper: PMC11961544
